Paper: PMC11209873
Source: Rummagene, which extracts columns of genes from supplementary tables. Genes are given as human symbols even where the study used another organism, and not in the table's order.

Column: NIHMS2000496-supplement-2.xlsx-table_1_raw_data_proteinGroups-Gene_names; NIHMS2000496-supplement-3.xls-table_2_shared_interactor_list-Gene_names; NIHMS2000496-supplement-4.xls-table_3_differential_interactor-Gene_names
Genes (1284): AAAS AASDHPPT ABCA10 ABCB10 ABCD3 ABCE1 ABCF1 ABCF2 ABCF3 ABI1 ABL2 ACACA ACACB ACAP1 ACBD3 ACBD5 ACLY ACOT7 ACSL3 ACTB ACTG1 ACTL6A ACTN1 ACTN4 ACTR2 ACTR3 ADAR ADD1 ADD3 ADGRD1 ADGRL2 AFDN AFG2B AFG3L2 AGFG1 AGPAT1 AGPS AGTPBP1 AHCTF1 AHNAK AHSA1 AIFM1 AIMP1 AIMP2 AKAP11 AKAP12 ALDH18A1 ALDH1B1 ALDOA ALG1 ALG3 ALG5 ALOX12B AMOT ANKFY1 ANKLE2 ANTXRL ANXA1 AP1G1 AP2A1 AP2A2 AP2M1 AP3B1 AP3S1 APBB1 APC APPL1 ARCN1 ARF4 ARF5 ARFGAP2 ARFIP2 ARG1 ARHGAP1 ARHGAP21 ARHGAP23 ARHGEF2 ARL1 ARL13B ARL6IP5 ARL6IP6 ARMC6 ARPC2 ARPC3 ARPC4 ASNS ASS1 ATAD1 ATAD3A ATAD3B ATG9A ATL2 ATP13A1 ATP1A1 ATP1B3 ATP2A2 ATP2C1 ATP5F1A ATP5F1B ATP5F1C ATP5MF ATP5MG ATP6V1A ATP6V1H ATP7A ATXN10 ATXN3 AUP1 AZGP1 BAIAP2 BAIAP2L1 BAZ1B BCAP31 BCCIP BCR BICD2 BIRC6 BLMH BLVRA BSDC1 BSG BYSL C1QBP C2CD5 C9orf72 CACHD1 CACYBP CAD CALML5 CAND1 CAND2 CANX CAPZA1 CAPZA2 CAPZB CASP14 CAT CBS CC2D1A CCDC18 CCDC47 CCDC8 CCDC88A CCT2 CCT3 CCT4 CCT5 CCT6A CCT6B CCT7 CCT8 CD2AP CDC42BPA CDC42BPB CDC42EP1 CDC5L CDIPT CDK1 CDK5 CDK5RAP3 CDKAL1 CDSN CEBPZ CELSR3 CEP112 CEP63 CEPT1 CFAP46 CFL1 CGN CHAMP1 CHCHD3 CHD1L CHEK1 CHL1 CHORDC1 CHTF18 CHTOP CIP2A CISD2 CKAP4 CKAP5 CKB CLCC1 CLEC16A CLGN CLINT1 CLN6 CLPTM1 CLPTM1L CLTC CNIH4 CNNM3 CNOT1 CNOT11 CNOT12 CNOT3 CNOT9 COG3 COIL COL1A1 COL1A2 COL6A6 COPA COPB1 COPB2 COPG1 COPG2 COPS3 COQ8A CORO1B CORO1C COXFA4 CPD CPSF3 CPVL CRYBG3 CSDE1 CSE1L CSK CSNK1A1 CSTA CTBP1 CTBP2 CTNNB1 CTNND1 CTPS1 CTPS2 CTSD CTTN CXADR CYB5R3 CYFIP1 CYFIP2 DAG1 DARS1 DARS2 DBF4B DBN1 DCD DCTN1 DCTN3 DDOST DDRGK1 DDX1 DDX17 DDX18 DDX19A DDX19B DDX20 DDX21 DDX27 DDX39A DDX47 DDX49 DDX5 DDX50 DDX52 DDX6 DEK DENND4C DERL1 DGKE DHCR24 DHCR7 DHRS7 DHX15 DHX29 DHX30 DHX38 DHX40 DHX9 DIAPH1 DIMT1 DIS3 DLAT DLC1 DLD DLST DMBT1 DNAAF5 DNAH2 DNAJA1 DNAJA2 DNAJA3 DNAJB6 DNAJC1 DNAJC10 DNAJC11 DNAJC13 DNAJC16 DNAJC7 DNM1L DNM2 DOCK1 DOCK7 DPM1 DRG1 DSC1 DSC2 DSG1 DSG2 DSG4 DSP DST DUSP28 DVL2 DVL3 DYNC1H1 DYNC1LI1 DYNC2H1 EARS2 EBP ECPAS EDC4 EEA1 EEF1B2 EEF1D EEF1E1 EEF1G EEF2 EFHD2 EFTUD2 EHBP1 EHD4 EI24 EIF2AK3 EIF2B1 EIF2B5 EIF2S1 EIF2S2 EIF3A EIF3B EIF3D EIF3E EIF3F EIF3G EIF3H EIF3I EIF3L EIF3M EIF4A1 EIF4A3 EIF4B EIF4G1 EIF4G2 EIF4G3 ELAVL1 ELOVL1 EMC1 EMC2 EMC3 EMC8 EMD ENO1 EPB41 EPB41L2 EPB41L3 EPB41L5 EPHA2 EPRS1 EPS15 EPS15L1 ERBIN ERCC6L ERH ESYT1 ESYT2 ETF1 EXOC2 EXOC4 EXOC5 EXOC6 EXOSC2 EXOSC3 EXOSC4 FABP5 FAF2 FAM114A2 FAM120A FAM135A FAM169A FAM171A1 FAM171A2 FAM177A1 FAM184B FANCD2 FANCI FAR1 FARSA FARSB FASN FASTKD2 FASTKD4 FBL FBLL1 FEN1 FH FHL1 FIBP FKBP8 FLII FLNA FLNB FLOT1 FLOT2 FLVCR1 FNBP1 FNDC3A FTSJ1 G3BP1 G6PC3 GAB1 GALK1 GAPDH GAPVD1 GART GBF1 GCAT GCN1 GFM1 GGCT GJA1 GLMN GLS GMPS GNL1 GNL3 GOLGA2 GOLGA3 GOLGA5 GOPC GPAT4 GPN1 GPRIN1 GRWD1 GSDMA GSK3A GTF2I GTPBP1 GTPBP4 H4C1 HACD3 HACL2 HADHB HAUS5 HAUS6 HCFC1 HDAC1 HDAC2 HDHD5 HDLBP HEATR1 HEATR3 HELLS HGS HIP1R HLA-A HM13 HMOX2 HNRNPA0 HNRNPA2B1 HNRNPC HNRNPD HNRNPF HNRNPH1 HNRNPH2 HNRNPK HNRNPM HNRNPU HSD17B10 HSD17B12 HSDL1 HSDL2 HSF2 HSP90AA1 HSP90AB1 HSP90B1 HSPA12A HSPA5 HSPA8 HSPA9 HSPB1 HSPD1 HSPH1 HTT HUWE1 HYCC1 HYOU1 IARS1 IARS2 IDH2 IDH3B IDI1 IFT122 IFT81 IGF2BP1 IGF2BP3 IGF2R ILF2 IMMT INTS1 IPO11 IPO4 IPO5 IPO7 IPO8 IPO9 IQGAP1 IQGAP2 IRAK1 IRS4 IST1 ITGB1 ITSN2 JAGN1 JPH1 JUP KALRN KANK1 KANK2 KARS1 KDM1A KHSRP KIAA0319L KIDINS220 KIF11 KIF14 KIF20B KIF2A KLRG2 KPLCE KPNA1 KPNA2 KPNB1 KPRP KRT1 KRT13 KRT2 KRT6B KRT76 KRT9 KTN1 LARP1 LARS1 LARS2 LAS1L LBR LDHA LDHB LEMD3 LGALS7 LIMA1 LIMK2 LLGL1 LMNA LMNB1 LMNB2 LNPEP LONP1 LPCAT1 LRBA LRPPRC LRRC15 LRRC40 LRRC59 LRRC8A LRSAM1 LRWD1 LSG1 LSR LYZ MACF1 MACO1 MAGED1 MAGED2 MAGT1 MAP2K2 MAP3K7 MAP4 MAPKAP1 MAPRE2 MARCKS MARCKSL1 MARK2 MAT2A MATR3 MBOAT7 MCCC1 MCCC2 MCM2 MCM3 MCM4 MCM5 MCM6 MCM7 MDH2 MDN1 MED23 MED24 MERTK METTL13 MFAP3 MIA3 MIB1 MKI67 MKRN2 MMGT1 MMS19 MON2 MOSPD2 MPC2 MPDU1 MPRIP MRE11 MRI1 MSH2 MSH6 MT-ATP6 MT-CO2 MTCL1 MTDH MTHFD1 MTHFD1L MTOR MTPAP MTREX MYBBP1A MYH10 MYH14 MYH7B MYH9 MYL6 MYL6B MYO18A MYO1B MYO1C MYO1D MYO5A MYO6 NAE1 NAMPT NAT10 NBAS NBEA NBR1 NCAPD2 NCAPD3 NCAPG NCAPG2 NCAPH NCCRP1 NCDN NCKAP1 NCLN NDC1 NDUFA10 NDUFA13 NDUFA9 NDUFAF3 NDUFB5 NDUFS1 NDUFS2 NDUFS3 NDUFS8 NDUFV1 NECTIN2 NECTIN3 NEFM NEK9 NELFB NF2 NGLY1 NIBAN2 NISCH NOC2L NOC3L NOL9 NOM1 NONO NOP56 NOP58 NOTCH2 NOTCH3 NPM1 NPM3 NSDHL NSF NSFL1C NSUN2 NT5DC2 NTPCR NUCLEOLIN NUDC NUMA1 NUMB NUP107 NUP133 NUP153 NUP155 NUP160 NUP188 NUP205 NUP214 NUP42 NUP50 NUP62 NUP85 NUP88 NUP93 NUP98 NXF1 OAT OBI1 OCLN OCM ORC3 ORC5 OSBP OSBPL11 OSBPL8 OSBPL9 OSGEP OSTC OXA1L OXSR1 P4HB PABPC1 PABPC4 PAICS PAK2 PALD1 PALLD PARD3 PARP1 PARS2 PC PCBP1 PCBP2 PCCA PCCB PCID2 PCK2 PCMT1 PCNA PDCD11 PDCD6IP PDCL PDHA1 PDHB PDIA6 PDK3 PDLIM1 PDS5A PDS5B PDZD8 PEAK1 PELO PES1 PFKL PGAM5 PGP PHACTR4 PHB1 PHB2 PHF6 PHGDH PI4K2A PI4KA PICALM PIGK PIGR PIK3R1 PIK3R2 PIK3R4 PIP PKM PKN2 PKP1 PKP2 PLA2G4A PLAU PLCH1 PLEC PLEKHA1 PLEKHS1 PLK1 POF1B POLA1 POLD1 POLE POR PPA1 PPFIA1 PPFIA2 PPM1F PPME1 PPP1CA PPP1CB PPP1CC PPP1R9B PPP2R5C PPP2R5D PRDX1 PRDX2 PRDX6 PREB PRKACA PRKACB PRKAG1 PRKAR2A PRKCI PRKDC PRMT7 PRORP PRPF6 PRPF8 PRR4 PRRC2C PRSS3 PSMA1 PSMA4 PSMA5 PSMB6 PSMC1 PSMC2 PSMC3 PSMC4 PSMC5 PSMC6 PSMD1 PSMD11 PSMD14 PSMD2 PSMD3 PSMD4 PSMD6 PSMD7 PSMG1 PTDSS1 PTK2 PTPMT1 PTPN1 PTPN13 PTPN2 PTPN23 PUM1 PURA PUS1 PYCR1 PYCR2 PYGB PYGL RAB11FIP1 RAB21 RAB3GAP1 RAB3GAP2 RAB5C RAB8A RABEP1 RABL3 RACK1 RAD50 RAE1 RAI14 RALGAPA1 RALGAPB RAN RANBP1 RANBP2 RANGAP1 RARS1 RARS2 RASAL2 RBM14 RBM15 RBM27 RBM39 RBSN RELCH REPS1 RER1 RFC1 RFC2 RFC3 RFC5 RFT1 RHBDD2 RHOT2 RIC8A RICTOR RIF1 RINT1 RO60 RPL10 RPL10A RPL11 RPL12 RPL13 RPL14 RPL15 RPL17 RPL18 RPL18A RPL19 RPL21 RPL22 RPL23 RPL23A RPL24 RPL26 RPL26L1 RPL27 RPL27A RPL28 RPL3 RPL30 RPL31 RPL32 RPL34 RPL35A RPL37A RPL38 RPL4 RPL5 RPL6 RPL7 RPL7A RPL7L1 RPL8 RPL9 RPN1 RPN2 RPRD1A RPRD1B RPS10 RPS11 RPS12 RPS13 RPS14 RPS15A RPS16 RPS18 RPS2 RPS20 RPS23 RPS24 RPS25 RPS27 RPS3 RPS3A RPS4X RPS5 RPS6 RPS7 RPS8 RPS9 RPSA RRBP1 RTCA RTCB RTN3 RTN4 RTRAF RUFY1 RUVBL1 RUVBL2 RYR2 S100A8 S100A9 SAE1 SAMHD1 SBDS SBSN SCAMP1 SCAMP3 SCD SCFD1 SCFD2 SCRIB SCYL1 SCYL3 SEC13 SEC16A SEC22B SEC23A SEC23B SEC23IP SEC24A SEC24B SEC31A SEC61A1 SEC63 SELENBP1 SELENOI SENP3 SEPTIN11 SEPTIN2 SEPTIN7 SEPTIN9 SERBP1 SERPINB12 SERPINH1 SESN2 SF3B1 SF3B3 SFN SFPQ SFXN1 SLC12A2 SLC12A7 SLC16A1 SLC1A3 SLC1A5 SLC25A1 SLC25A10 SLC25A11 SLC25A12 SLC25A13 SLC25A17 SLC25A24 SLC25A3 SLC25A4 SLC25A5 SLC25A6 SLC27A4 SLC28A3 SLC29A1 SLC33A1 SLC38A1 SLC38A2 SLC39A10 SLC39A14 SLC39A6 SLC3A2 SLC4A2 SLC4A7 SLC6A15 SLC75A1 SLC7A5 SLITRK5 SLK SMARCA1 SMARCA4 SMARCA5 SMC1A SMC2 SMC3 SMC4 SMCHD1 SMCR8 SMPD4 SMR3B SNAP23 SNAP29 SNAP47 SND1 SNRNP200 SNRPD3 SNX1 SNX2 SNX3 SNX4 SNX9 SOAT1 SPAG9 SPART SPECC1 SPTAN1 SPTBN1 SPTLC1 SPTLC2 SQSTM1 SRM SRP14 SRP54 SRP68 SRP72 SRPRA SRPRB SRRT SSR3 SSR4 SSRP1 STAM STAM2 STAT1 STAT3 STATH STBD1 STEAP3 STIM1 STIM2 STOML2 STRAP STT3A STT3B STX10 STX12 STX18 STX5 STXBP3 SUCLA2 SUCLG1 SUGP2 SUMO1 SUN2 SURF4 SYAP1 SYNE2 TAB1 TAB2 TACC1 TANC1 TARDBP TBC1D10B TBC1D15 TBC1D4 TBC1D5 TBC1D9B TBXT TCAIM TCFL5 TCP1 TECR TELO2 TEX10 TEX2 TEX264 TFB1M TFRC TGFBI TGM1 TGM3 THADA THOC2 TIMM50 TJP1 TJP2 TLN1 TM9SF3 TMED10 TMEM109 TMEM209 TMEM214 TMEM237 TMEM33 TMEM51 TMEM97 TMF1 TMOD1 TMOD3 TMPO TMX1 TNPO1 TNPO3 TOLLIP TOM1 TOMM22 TOMM40 TOP2A TOP2B TOR1AIP1 TOR1AIP2 TP53 TPD52L2 TPI1 TPM1 TPM3 TPM4 TPR TRAP1 TRIM23 TRIM28 TRIM4 TRIO TRIOBP TRIP11 TRIP12 TRIP13 TRMT10C TRMT1L TRPM7 TSC1 TSFM TTC17 TTC28 TTC7B TTF2 TUBA1B TUBA1C TUBA4A TUBB TUBB2A TUBB2B TUBB3 TUBB4A TUBB4B TUBB6 TUBB8 TUBGCP2 TUFM TWF2 UACA UBA1 UBA2 UBAP2 UBAP2L UBE2J1 UBE3C UBR4 UBXN4 UFL1 UNC45A UPF1 UQCRC2 URB1 URB2 USO1 USP10 USP34 USP5 USP9X UTP18 VAMP7 VANGL1 VAPA VAPB VARS1 VCP VDAC1 VDAC2 VDAC3 VEZT VIM VIPAS39 VKORC1 VPS13C VPS33B VPS35L VPS45 VPS51 VPS52 VRK1 WARS1 WASF1 WASHC2C WASHC4 WASHC5 WDCP WDR11 WDR44 WDR6 WDR82 WFS1 WRNIP1 XPO1 XPO5 XPO6 XPO7 XPOT XPR1 XRCC5 XRCC6 XRN1 XRN2 YARS1 YARS2 YIF1A YKT6 YLPM1 YTHDF2 YWHAB YWHAE YWHAQ YWHAZ ZC3H11A ZC3HAV1 ZDHHC5 ZFYVE16 ZNF326 ZNF564 ZSCAN2 ZW10
